Source: Rummagene, which extracts columns of genes from supplementary tables. Genes are given as human symbols even where the study used another organism, and not in the table's order.

Genes (28): ATRX BAP1 ARID1A BRCA1 AREG ATM BCOR BMI1 BRAF AKT2 ABL1 AXIN2 ARID1B AKT3 AURKA ALDH3A1 ALK BIRC2 AKT1 APC BCL2 ASXL1 BRD1 ADA ABL2 ATR AR BRCA2
Column: LIO2-6-1151-s002.docx-0-Supplemental_Table_1_Genes_with_High_Density_Coverage_in_Capture_Library
Caption: FFPE Kit, Cell Data Sciences Cat# CD502 and quantification with Qubit (Qiagen), as described. **1**  Supplemental Table 1 List of the 227 genes used in our targeted sequencing panel representing genes mutated at >1% frequency in the original HNSCC TCGA project9  Click here for additional data file

Genes (28): CDH3 CD70 BRD4 CD8A CD74 CDKN1B CDH1 CHEK1 CDKN2A DDR1 CTTN CASP9 DICER1 CASP8 CTNNB1 CD52 CDC7 CIC CD3D CCL5 CUL3 CDKN2B CYLD CHEK2 CD4 CCND1 CDKN1A CD274
Column: LIO2-6-1151-s002.docx-0-Supplemental_Table_1_Genes_with_High_Density_Coverage_in_Capture_Library_1

Genes (28): GATA2 ERBB2 FANCA FADD FHIT FANCB E2F1 FLT4 FGFR3 ERCC1 FLT1 FGFR2 DTX1 EGFR HDAC1 ERBB4 DNMT1 FAT1 FGFR1 E2F2 ERBB3 FBXW7 ESR1 FLT3 EZH2 EWSR1 FGFR4 GRIN2A
Column: LIO2-6-1151-s002.docx-0-Supplemental_Table_1_Genes_with_High_Density_Coverage_in_Capture_Library_2

Genes (28): KMT2A KIT JAK3 HEY1 KDR KMT2C KRAS HES1 KNSTRN KMT2D ICOS HIF1A IDH1 IL2RB HEYL KAT6B IKBKE IKZF1 IGF1R HRAS KDM6A KEAP1 KAT6A KMT2B ITGB1 JAK2 HES5 IDH2
Column: LIO2-6-1151-s002.docx-0-Supplemental_Table_1_Genes_with_High_Density_Coverage_in_Capture_Library_3

Genes (26): MAML1 MAP2K4 LCK LAG3 MYC MSH6 MDM4 MS4A1 MCM2 MAP2K1 MYCL KRT17 MAML2 MMP9 LRP1B MAP2K2 MCL1 MEN1 LAMC2 MSH2 MDM2 MLH1 LAD1 MET MCM10 KRT16
Column: LIO2-6-1151-s002.docx-0-Supplemental_Table_1_Genes_with_High_Density_Coverage_in_Capture_Library_4

Genes (28): MYCN PIK3CD PDE4DIP NRG1 NOTCH4 NFKB2 NOTCH2 NOTCH1 NFE2L2 NOTCH3 NPM1 NTRK3 PDGFRB NCAM1 PIK3CA PARP1 NSD1 PIK3CB NRAS NTRK2 PIK3CG PALB2 PIK3R1 NTRK1 PDGFRA PGR PDE4D NFKB1
Column: LIO2-6-1151-s002.docx-0-Supplemental_Table_1_Genes_with_High_Density_Coverage_in_Capture_Library_5

Genes (28): PPM1D RAC1 RICTOR RPA2 PREX2 RRM1 RSPO2 SMARCA4 RSPO3 RUNX1 PTPN11 SLC2A1 RET RUNX1T1 SMAD2 POLA1 PRUNE2 PTPRCAP PTEN POLB PMS2 PTGS2 SLC16A1 RARA RB1 RAF1 RXRB PTCH1
Column: LIO2-6-1151-s002.docx-0-Supplemental_Table_1_Genes_with_High_Density_Coverage_in_Capture_Library_6

Genes (28): TRAF3 VHL TWIST1 TYMS VIM TET1 TP53 TSC2 TSC1 TK1 TGIF1 UGT1A1 UBE2B TOP2A TP63 TNF SRC TGFA NSD2 TET2 TOP2B TOP1 WT1 TERT SMO TGFBR2 SOCS1 SOX2
Column: LIO2-6-1151-s002.docx-0-Supplemental_Table_1_Genes_with_High_Density_Coverage_in_Capture_Library_7

Paper: PMC8513438
